Paper: PMC8369411
Source: Rummagene, which extracts columns of genes from supplementary tables. Genes are given as human symbols even where the study used another organism, and not in the table's order.

Column: Table_4.xlsx-SNPs-Gene_Symbol
Caption: variations, 40 stop lost, 38 start lost, and one SNP in the 5′-UTR region (**Supplementary Tables 4**)  Click here for additional data file
Genes (315): UBXN8, APBB2, RHOT1, BTAF1, PABIR2, XPC, DOCK8, NAT1, AGO4, CASC3, DLGAP5, EIF2B1, CYBB, TBC1D9, LAMC1, MYBPC3, SPNS3, LGMN, FAM114A1, DOP1A, ARSK, IVD, STK39, UBE2S, STX2, FAM131C, ANP32B, CCNG2, SIRT2, ATP2A1, WASL, DDX42, GTPBP8, DRC8, DST, ALCAM, GZMK, NSUN3, CCDC8, NLRC4, ATP6V1E2, IL1R2, SFI1, NIN, ARMC12, SETDB2, GUCY2C, WLS, ATR, ETV4, FRY, PSEN2, PBX4, PLCD4, FBXW5, CMTM3, ARF4, IDS, MYO1F, FIS1, RABEPK, ACTR2, C8G, KIAA0586, TRAPPC12, POU6F1, ARHGEF2, PNLDC1, EMSY, CD63, LIG1, APPL1, KLK5, MAP3K5, CAP2, NRAS, CEP112, ABCA6, MIDN, HTRA1, IZUMO4, LRP1, KLHL11, VBP1, ATP5ME, CLASP1, HELB, TNFRSF10D, SPINT1, ATAD2B, BZW1, ANXA4, ARFRP1, SEPTIN5, ADAMTS17, TSC1, SDS, PLEC, PSMD13, PLEKHH1, S1PR5, TMEM116, TLN1, CELSR1, USP22, RFC4, STK4, IRF9, MACROH2A2, MTRR, TTC3, SBNO1, CD46, EIF2S1, PRDX1, CSF3R, F13A1, RPAP1, DENND4C, TRAF1, DEFB4A, NOL11, STX19, OSCAR, TUBGCP5, KRT8, LIMA1, ACRBP, ENDOV, ZFYVE21, IGF2R, LTF, USP16, FLNA, ELMO1, MUC1, UPF1, ASH1L, CUL7, GPR155, SARDH, PFDN4, FBXO30, USP4, NLRP12, RAVER2, IKBKB, TRIM34, RPS6KA4, ZDHHC3, PLAUR, ALDOC, RHBDD3, NDUFAF2, ARL8B, MAPK8IP3, MRPS34, PLBD1, SNX2, STOML2, CEP164, SORL1, PELI2, RAB11FIP5, PLA2G5, TP53I13, SLC25A3, RAD51C, LALBA, TLR5, TSPAN19, GPAM, ARPC2, LPIN2, SLC9A9, SLC10A7, FGD3, ANKRD42, PRDX4, STXBP3, SLC2A9, PLCB4, KPNA4, NUP85, UBR1, ERCC4, PHB2, PEAR1, PI4K2A, NOTCH2, NR2C2AP, MYOF, ATP1A1, KRT24, BRIX1, ARHGEF37, PLEK, AFF1, C4BPA, IFT140, ZKSCAN8, MRPS27, ARHGAP42, IL18, ARMC6, DERL2, EPC2, ZNF212, SHMT2, CCDC88B, TPX2, RREB1, AARS2, PTMA, TRRAP, U2AF1, MAN2A1, CLIP2, SUPT6H, DNAJC13, MYSM1, HPS5, DNAH11, PALM2AKAP2, PRR5L, PCED1A, LARP7, CD302, IQANK1, HPDL, TYW1, COBL, NUB1, NPC2, ZCCHC14, SCAF11, ERCC6, COL6A3, ADCY4, MOG, RGS20, LARP4B, SEC24B, TGFBI, EEA1, SIK3, EPB41L1, CD3D, KDM4C, PHKG1, WDR31, COX5B, NDFIP1, PLD4, FCAR, KIF21A, IFT88, SPICE1, NGDN, TSPAN11, CNTLN, PPP6R3, HIPK3, EIF3E, CHEK2, CLEC4D, CNN2, GLYCTK, SPTBN2, ENTREP3, FCAMR, TXNDC5, WDR59, ITSN2, FBXO38, UQCC1, TCOF1, ZNF524, CDAN1, KBTBD4, C2CD3, UBASH3B, MFN1, SLC41A3, TMBIM6, SMAD7, KEL, ABCA5, IDE, MICAL3, SYTL2, LRRC14B, CHD1, TECTB, PTPRC, MT1E, NPHP3, TCAF1, SCGB2A2, WIZ, IDH3B, ABHD18, PLEKHM3, CRLF3, RPL23, RO60, AMOTL2, UPP1, FBF1, PIK3R2, CRTAM, WDR70, IL27RA, ZNF570, NOB1

Column: Table_4.xlsx-Indels-Symbol
Caption: variations, 40 stop lost, 38 start lost, and one SNP in the 5′-UTR region (**Supplementary Tables 4**)  Click here for additional data file
Genes (127): ZNF37A, ZNF692, SMCO3, PIK3C2G, ZCCHC8, WFDC3, ADA, LIF, DUSP12, INTS2, F5, ZNF609, MMP12, MEFV, ZSCAN2, INVS, VTA1, XRN2, TSPAN1, NT5C, WDFY4, TKFC, THBS3, MRGPRF, RIMBP2, ASPM, MTMR3, SELENOO, TMEM134, ADAM9, TAF6L, TET2, PALM2AKAP2, DENND4A, RAB18, PLEKHA6, SH2D2A, MIS12, ENPP1, ZFP62, PUDP, ZDHHC3, GIMAP7, FAM217B, ETFDH, IFT70A, PDCD1, SYMPK, BOD1L1, EPG5, FZD9, EPC2, CELSR2, HMGN5, SOST, DNAH17, RAD9A, WDR4, AMIGO2, COX20, ZNF335, ZNF572, CENPF, NUDT17, PTGDR, SLCO2B1, USP36, STRN4, AGL, ZBED11, RPTOR, TTLL4, NIPBL, TECPR1, DST, TRIM37, PECAM1, JMJD7, TUBGCP6, CHCHD7, GSAP, STN1, KDM3A, ACVR1, NLE1, ATF6, KIAA1614, SWT1, TUBGCP3, IRF6, NHSL2, OLFM1, ZNF48, PDZD8, LARP4B, FKRP, STIM2, DISC1, MYH3, ADRA1B, NSMAF, ADNP2, SLC24A5, FHIP1A, FFAR4, FRMD8, ORC6, APOL3, LDB1, EPC1, SYTL2, HAAO, RIN1, FAM120A, SLC16A11, CNNM3, SIPA1L1, SMC4, TOX, TPCN1, ELF1, GSTM1, FCHSD2, WDR76, DOP1A, SLC29A2, NSA2

Column: Table_5.xlsx-SNPs-GeneSymbol
Caption: against the reference genome (Bostaurus assembly ARS-UCD1.2.99) (Bhat et al., 2021). A total of 6**5**  Click here for additional data file
Genes (340): ATP7B, ZFAND2A, USP16, ZBTB40, CD151, PLAAT3, RCN3, POLR3E, INTS4, SMARCAD1, CHERP, GUCD1, LPO, IL19, LEO1, DCAF13, ELOF1, RALGAPA2, APLP2, YARS1, ACO2, CCDC88C, CYTH1, PDAP1, JAGN1, ARHGAP9, MEGF8, RWDD1, BCL11B, KIR2DS1, AKNA, MID2, CEP250, SLC29A1, AADAT, TUBA3E, RASGRP1, BTBD3, LTA4H, FOLR2, PKN1, SELENBP1, ZC3H7B, HNRNPA2B1, HUS1, MSMB, TTC8, TADA3, CWC15, MLPH, RAB11A, HSP90AA1, RSPH14, RPS6KB2, EFCAB7, TTLL9, PTER, PSTPIP1, GYS1, REXO1, MASP1, TIPIN, CD2BP2, DST, MRTFB, STIM2, RPS6KC1, GPN3, ZMYM6, AGPAT5, ING5, TBK1, CTNND1, NAPG, DENND5A, DEPDC7, NLRP12, NHLRC3, NUDT15, JMY, ALG12, GARRE1, MYL12A, RFC1, DDR1, ABHD12, HPF1, ATXN2, ZNF250, OLFML3, CCL21, FNDC3A, MRPL16, SMAD4, UPF1, WWC1, NLRC3, EIF5B, NR3C2, KDM5B, COMTD1, EFNB2, DUSP11, PPM1A, DYNLL2, PITPNM2, ZEB1, SON, TMEM63A, LY6G6C, TPT1, ACOT8, AP1G2, MRPL23, ZMYM1, RNF13, MAP4K1, ATAD2, WIPI1, TTC7A, SCLT1, ELOVL1, CEP170B, FOXRED2, FARP1, FBRSL1, USP47, KLC3, CRY2, TMOD4, AMFR, ZCCHC3, EPB41L4A, HDAC11, TONSL, ABCA2, TPP2, GSTZ1, CCNT2, CSN2, POGK, ZNF569, OAS2, PSMD2, PPIL2, CPT2, METTL22, DERL2, MAPKBP1, CHD2, GAA, CASC3, ACOT11, ARPC4, MIS18A, ELP4, UCHL3, VEZT, TP53I11, QSOX2, SGMS1, SPICE1, SNAPC2, RPL18, RRP36, SCAF1, RPL13, LAD1, PLPP6, OXR1, HLTF, RAVER1, KRT23, RPS3A, PPIG, SCAMP5, FGF13, OOEP, BCAT1, IPO5, SARDH, CNOT1, POT1, TAX1BP1, HDHD2, CYP2F1, HDAC7, OGA, PNPLA7, MYO1C, YWHAE, FGB, TTF2, NCKAP1, PTRHD1, MYCBP2, BSG, PPRC1, GP2, HEATR5B, CLCN3, EP400, TOGARAM1, ELP1, CLU, TRIM44, THYN1, ANKRD26, TMEM42, PDCD2, ANKRD23, HOOK3, UBR5, ZNF774, CPLANE2, PHF11, AKT2, FRMPD3, DNAJC21, TRIM5, ATIC, APBB1, TSC22D3, SIRAL2, ITGAE, AGER, UBE2J2, FAM135A, LIMK2, DDX41, SIRPA, NLRP1, KANK2, WWP1, APBB1IP, BLNK, CAPN2, NEIL3, KIF21B, BTK, TRAPPC13, TUBB1, APPBP2, TSACC, ACTR3, PTPRC, RPS6KA3, TMEM86B, SEPTIN6, FLAD1, SLC75A1, RNF40, DENR, BANF1, EVI5L, ZNF641, EME1, ZC3HAV1, RASA1, STK38, PILRA, KCNK1, TMEM192, ARNT, SREK1, FN1, MZB1, PRIM1, MEF2A, SEMA3A, DGKA, NUMA1, AURKA, RPS28, PRDX3, FGFR4, RNF103, CHD3, TMC6, TEK, PHYH, MKS1, KIF6, RASAL3, MAPK7, SLCO4A1, SLC7A6, PRKD1, C8A, CNTLN, SRP9, ITGA2, KDM8, UGGT1, PREX1, SAMSN1, NIM1K, LIMD1, ZBTB24, EIF3CL, YY1, PRKAG2, BYSL, CD36, ZNF132, ABO, FNDC3B, ALKBH4, RRP7A, SSR4, STAT4, RADIL, MAP2K6, ANKRD40, MCM10, WDR11, SNUPN, EXOSC10, TRIM25, DNAJB12, CD1E, VARS1, COG8, SELL, AGR2, NIBAN3, PIGS, PAK4, SPATS2L, PHC1, DENND6A, OARD1, NCAPD2, PLXNA3, CD44, CSF2RA, UBE2H, HDLBP, SLX4, CCDC69

Column: Table_5.xlsx-indels-GeneSymbol
Caption: against the reference genome (Bostaurus assembly ARS-UCD1.2.99) (Bhat et al., 2021). A total of 6**5**  Click here for additional data file
Genes (178): ADAMTS7, TBCD, WFDC3, DKK3, SKIL, ASPM, USP53, CIT, WIZ, ZNFX1, COX20, ANGEL1, SLC11A1, TUBGCP3, USP9X, NT5C, PRORP, IPMK, RAB39A, ZGPAT, MYADM, KIAA0930, ZCCHC8, MBP, MAP1B, SLC5A9, CIAO2A, CEP19, VPS13C, GSDMD, RPTOR, ZNF292, F5, AGO4, ZNF12, RGS19, NCF1, SGSM3, TCF7, PPARGC1A, GRAMD2B, OCEL1, TTLL4, ITPRID2, ZBED11, MCM3, QRICH1, RRP8, MORC2, CASKIN2, MAST4, TYMS, SLCO2B1, LDB1, SLMAP, RNFT1, CASK, TOX, SDAD1, KIAA1614, CRACDL, KIAA0232, NIT2, IBTK, RWDD4, TWIST1, LUZP1, NCKAP1, PHF20, FAM241B, SCAMP2, PSD4, SLC9A4, FNIP1, SFI1, POLR2B, SEC22B, FCGR2B, ATIC, TRIO, PDZD8, SNX19, AGO2, ZNF335, RNF215, ANO6, KLHL15, SPATA45, MYH3, PRUNE1, ADAP1, SALL2, SEC14L6, WDR4, ABHD10, FMNL1, CP, HOXB9, TET3, DIAPH3, PAK2, SLC22A5, BOD1L1, CWC25, TMEM222, SMPD3, ZNF609, ZNF248, RECQL5, NIPAL2, ARHGAP45, NID2, XRCC1, COA7, HDAC6, RBM15, RHOBTB3, FAM78A, PALM2AKAP2, PSMD8, TGS1, TMEM134, ATP5ME, TARM1, PLXNC1, SWT1, RAB33B, TNIP1, ETFDH, ELANE, PPP1R12C, FKRP, TCEAL1, FASTKD2, ZC3H14, SCRN3, NEK4, TUBB1, PLAT, SUPT6H, TIMD4, RTF1, P2RX6, PHKA1, DCLK2, SLC23A3, ARFGEF2, MBNL2, IPO5, GOLGA3, WTAP, ZNF280B, OSBP2, PLEC, CHURC1, MAP2K7, SPINK5, SIRAL2, CD83, NCF4, COP1, NUBP2, TECPR1, BMP7, FZD9, NDRG4, B4GALT3, DCP1A, FBXO30, PIH1D2, MYH7B, PPP2R5A, SLC35D1, METTL21A, SYMPK, GPSM1, GARIN4, ASMTL
